Paper: PMC10298356
Source: Rummagene, which extracts columns of genes from supplementary tables. Genes are given as human symbols even where the study used another organism, and not in the table's order.

Column: ijms-24-09854.pdf-0-Unnamed_1
Genes (6): TNFSF10, PTEN, KRT7, LASP1, CDK6, FGFR3
